Gene lists read by software from the paper's tables and supplementary files (Rummagene). Names were converted to human gene symbols, whatever the organism studied; row order is not kept.

Genes (7): CALR, CANX, CREB3L1, DDIT3, EIF2AK3, PDIA3, XBP1
Column: main.nxml--ER_stress_protein
Caption: reticulum kinase, IRE-1 (inositol requirement enzyme-1) and ATF-6 (activating transcription factor 6) [173], [174] (**Table 3**)  ER stress proteins and their essential functions (common names underlined)GRP78–WRS, HRIDIRE-1CREB3L1GADD153PDIA3MHC class 1 antigen binding protein p88TREB5

Genes (5): CREB3L1, DDIT3, HSPA5, PDIA3, XBP1
Column: main.nxml--Other_Alias

Paper: PMC7172332
